Paper: PMC12206360
Source: Rummagene, which extracts columns of genes from supplementary tables. Genes are given as human symbols even where the study used another organism, and not in the table's order.

Column: 12913_2025_12982_MOESM1_ESM.pdf-1-No
Genes (7): RPS18 RPS13 RPS20 RPS16 RPS17 RPS19 RPS15
